Source: Rummagene, which extracts columns of genes from supplementary tables. Genes are given as human symbols even where the study used another organism, and not in the table's order.

Genes (35): AEN, ATF3, BBC3, BTG2, CDKN1A, CMIP, CSF1, CSRNP1, DRAXIN, E2F7, EDA2R, FAS, FOSL2, FSCN1, GADD45A, GDF15, HSPA4L, JUN, KDM6B, MDM2, NR1D1, PHLDA3, PLK1, PLK2, POLE, PPM1D, PPP1R15A, REV3L, SCD, SERPINE1, SESN2, TRAF4, TRIB3, TXNDC5, TXNIP
Column: 41388_2025_3507_MOESM1_ESM.pdf-0-ensembl_gene_id; 41388_2025_3507_MOESM1_ESM.pdf-0-hgnc_symbol

Genes (38): APOBEC3C, CDT1, CEBPD, CHD2, DCK, DDIT3, DIO3, ELFN1, EPHA2, FDXR, GCNT2, H1-2, H2BC12, INSIG1, LDLR, LEPR, LFNG, LIF, METTL13, MXD1, NRARP, PIDD1, POLH, RRM2, SERTAD2, SLC12A4, SLC30A1, SLC3A2, STK17A, STOM, SUSD6, SYNE2, TAP1, TCF3, TIMM23, TP53INP2, TRIM26, VPS13C
Column: 41388_2025_3507_MOESM1_ESM.pdf-1-ENSG00000149212; 41388_2025_3507_MOESM1_ESM.pdf-1-SESN3

Genes (39): APLN, ARRDC3, ASCC3, ATOSA, B4GAT1, C1QL4, CCNB1, CDC20, CEP295, CNOT6L, CORO1A, CPEB2, CYFIP2, DUSP14, DUSP8, E2F8, EIF4E, ENC1, FAXDC2, FOXD1, GRHL3, HMGB3, INKA2, JUNB, MAZ, MEX3B, MYO6, PALLD, PLK3, RELB, SCARA5, TNFSF9, TRIM35, TUBB4B, UBN2, UBXN4, USP37, VAT1L, XBP1
Column: 41388_2025_3507_MOESM1_ESM.pdf-2-ENSG00000120738; 41388_2025_3507_MOESM1_ESM.pdf-2-EGR1

Genes (39): AMOTL2, AXL, BID, BRPF3, CALB2, CCN1, CDH24, DHRS2, DNAJC22, DRAP1, EHD3, ENO1, FBXW7, GTPBP2, H3-3B, HNRNPH2, IFI16, INAFM2, IRF2BP2, JMJD1C, KIF20A, KITLG, LAMC1, LDHA, LRBA, LRP10, MGP, MSANTD7, MZT1, PGK1, PHLDA2, PLXNA2, PRKAB1, RGL1, SVEP1, TMT1A, TRIL, TUBA1A, TUBA1C
Column: 41388_2025_3507_MOESM1_ESM.pdf-3-ENSG00000144426

Genes (40): AMOTL2, AXL, BID, BRPF3, CALB2, CCN1, CDH24, DHRS2, DNAJC22, DRAP1, EHD3, ENO1, FBXW7, GTPBP2, H3-3B, HNRNPH2, IFI16, INAFM2, IRF2BP2, JMJD1C, KIF20A, KITLG, LAMC1, LDHA, LRBA, LRP10, MGP, MSANTD7, MZT1, PGK1, PHLDA2, PLXNA2, PRKAB1, RGL1, SVEP1, TMT1A, TRIL, TUBA1A, TUBA1C, XK
Column: 41388_2025_3507_MOESM1_ESM.pdf-3-NBEAL1

Genes (38): ABCA12, ACSL3, ANP32E, ARL6IP1, BRIP1, C1QBP, CDCA8, COL14A1, CPEB4, CREBL2, DTL, FAM111A, GRK5, IRX5, KIRREL1, KLF4, KSR1, LSP1, LSS, MINDY2, NCR3LG1, NKTR, NOPCHAP1, PALD1, PIK3R3, PLAT, PLCXD2, PLEKHH2, SERTAD1, SESN1, SHROOM2, SIPA1L2, TACC1, TIPE1, TM7SF3, TMEM132C, UBE2H, ULBP1
Column: 41388_2025_3507_MOESM1_ESM.pdf-4-ENSG00000122786

Genes (39): ABCA12, ACSL3, ANP32E, ARL6IP1, BRIP1, C1QBP, CDCA8, COL14A1, CPEB4, CREBL2, DTL, FAM111A, GRK5, IRX5, KIRREL1, KLF4, KSR1, LSP1, LSS, MINDY2, NCR3LG1, NKTR, NOPCHAP1, PALD1, PIK3R3, PLAT, PLCXD2, PLEKHH2, SERTAD1, SESN1, SHROOM2, SIPA1L2, TACC1, TIPE1, TM7SF3, TMEM132C, UBE2H, ULBP1, XK
Column: 41388_2025_3507_MOESM1_ESM.pdf-4-CALD1

Genes (37): ARHGEF15, BEAN1, BIRC5, CDC42EP1, CELSR3, CREB5, DDIT4, DLD, FAM219A, HERPUD1, HMGCS1, IDI1, KMT2C, KNSTRN, LGALS1, MAGEF1, MYLK, NALF2, PARP1, PCYT2, PER1, PKNOX2, PRKAR1B, PSMD8, RACGAP1, RPL36AL, RRP12, SIGLEC14, SLFN5, SOD1, STAT3, SYNJ1, TMEM179, TMX1, WEE1, YBX3, ZFP36L1
Column: 41388_2025_3507_MOESM1_ESM.pdf-5-ENSG00000051341

Genes (38): ARHGEF15, BEAN1, BIRC5, CDC42EP1, CELSR3, CREB5, DDIT4, DLD, FAM219A, HERPUD1, HMGCS1, IDI1, KMT2C, KNSTRN, LGALS1, MAGEF1, MYLK, NALF2, PARP1, PCYT2, PER1, PKNOX2, PRKAR1B, PSMD8, RACGAP1, RPL36AL, RRP12, SIGLEC14, SLFN5, SOD1, STAT3, SYNJ1, TMEM179, TMX1, WEE1, XK, YBX3, ZFP36L1
Column: 41388_2025_3507_MOESM1_ESM.pdf-5-POLQ

Genes (38): ARHGEF2, B4GALNT3, CACNG4, CCNA2, CNTNAP1, COL5A2, CREB3L1, DNAJC1, DUSP1, EFNB1, FDFT1, FGFR1, FOXC1, GNPNAT1, KDM6A, MCM6, MERTK, METRN, NFE2L2, NOXA1, NR1D2, OASL, PECAM1, PGAM1, PLSCR4, PSRC1, PXYLP1, RINL, SIK2, STING1, TARS3, TMEM8B, TOMM22, TP73, XPC, ZBTB16, ZBTB4, ZNF93
Column: 41388_2025_3507_MOESM1_ESM.pdf-6-ENSG00000186994

Genes (39): ARHGEF2, B4GALNT3, CACNG4, CCNA2, CNTNAP1, COL5A2, CREB3L1, DNAJC1, DUSP1, EFNB1, FDFT1, FGFR1, FOXC1, GNPNAT1, KDM6A, MCM6, MERTK, METRN, NFE2L2, NOXA1, NR1D2, OASL, PECAM1, PGAM1, PLSCR4, PSRC1, PXYLP1, RINL, SIK2, STING1, TARS3, TMEM8B, TOMM22, TP73, XK, XPC, ZBTB16, ZBTB4, ZNF93
Column: 41388_2025_3507_MOESM1_ESM.pdf-6-KANK3

Genes (36): ADAM19, ADAT3, AIDA, ANKRA2, ANXA2, ASH1L, CDKN2AIP, CDKN2D, DDB2, ERGIC1, FKBP1A, GARRE1, IDH1, KCNJ12, MSMO1, NDOR1, PHPT1, PIMREG, PMAIP1, PPP1CC, RBPMS2, RELN, REXO5, RHOU, RTL5, SDC1, SEPTIN11, SLC25A24, SLC45A4, TKT, TPI1, TRAM2, UBR4, VPS4B, ZNF79, ZSWIM6
Column: 41388_2025_3507_MOESM1_ESM.pdf-7-ENSG00000123989; 41388_2025_3507_MOESM1_ESM.pdf-7-CHPF

Genes (38): ACLY, AKIRIN2, ANK2, ATXN7, BCL3, BNIP3, C5orf15, CCNY, CEBPB, COQ5, CYBRD1, CYP4F3, EGFL7, FOXC2, H2AX, HERC1, HMGCR, HSPA12B, LAMA5, MAMDC4, MANF, MARS1, MAST4, PDIA6, PLS3, POLR2E, PTPN14, RCC1L, RETSAT, RIN2, RNF44, SEMA3A, SLC35D1, SQLE, TNFAIP3, UTRN, VANGL2, ZNF654
Column: 41388_2025_3507_MOESM1_ESM.pdf-8-ENSG00000123908

Genes (39): ACLY, AKIRIN2, ANK2, ATXN7, BCL3, BNIP3, C5orf15, CCNY, CEBPB, COQ5, CYBRD1, CYP4F3, EGFL7, FOXC2, H2AX, HERC1, HMGCR, HSPA12B, LAMA5, MAMDC4, MANF, MARS1, MAST4, PDIA6, PLS3, POLR2E, PTPN14, RCC1L, RETSAT, RIN2, RNF44, SEMA3A, SLC35D1, SQLE, TNFAIP3, UTRN, VANGL2, XK, ZNF654
Column: 41388_2025_3507_MOESM1_ESM.pdf-8-AGO2

Genes (38): AASS, ABCA7, ABHD4, ACHE, AGPAT2, BCKDK, BHLHE22, CAVIN1, CDC42BPG, CEACAM1, DEPDC1, DHCR7, FOS, GDNF, GOLGB1, HK1, LIPG, MACF1, MBD6, MTDH, MYCBP2, PHLDB3, PIK3IP1, PLXNB2, PRAME, PSKH1, PTOV1, RAN, RRS1, RUVBL2, SMAD9, SNAPC2, SNRPD2, SPATA31H1, TOMM40, TTLL4, USP53, WHAMM
Column: 41388_2025_3507_MOESM1_ESM.pdf-9-ENSG00000162924

Genes (39): AASS, ABCA7, ABHD4, ACHE, AGPAT2, BCKDK, BHLHE22, CAVIN1, CDC42BPG, CEACAM1, DEPDC1, DHCR7, FOS, GDNF, GOLGB1, HK1, LIPG, MACF1, MBD6, MTDH, MYCBP2, PHLDB3, PIK3IP1, PLXNB2, PRAME, PSKH1, PTOV1, RAN, RRS1, RUVBL2, SMAD9, SNAPC2, SNRPD2, SPATA31H1, TOMM40, TTLL4, USP53, WHAMM, XK
Column: 41388_2025_3507_MOESM1_ESM.pdf-9-REL

Genes (40): ABLIM1, ALDH1A3, ARPC3, BTAF1, CCNE1, CCT5, CEP76, CHST15, CRIM1, CSNK1G1, F3, FADS2, FNBP1, GAS6, GINS4, HLA-B, LIMK2, MAP1B, MMP28, NIP7, NUS1, PCM1, PCSK6, PES1, PKD2, PMPCA, PRMT1, PSTPIP2, RPP25, SCN4B, SIX1, SLC25A6, TALDO1, TBC1D2B, TBCB, TNFRSF10B, TOB1, TSN, ZNF467, ZNF91
Column: 41388_2025_3507_MOESM1_ESM.pdf-10-ENSG00000139734; 41388_2025_3507_MOESM1_ESM.pdf-10-DIAPH3

Genes (37): ALDH1L2, ARHGDIA, BUB1, CAPRIN2, CDC42SE2, CP, DAPK1, DGKA, DHCR24, EXO1, FASN, FHOD1, HIC2, KMT2A, LGR5, MSRB1, NHP2, PABPC1L, PHF21B, PLCL2, PLXND1, PRAG1, PRR36, PSMB3, RAB39A, SCML1, SERPINH1, SLC12A6, SLC6A16, SSNA1, TBCA, THY1, TIMM17A, TSPAN14, UBE2J1, ZNF385A, ZNF433
Column: 41388_2025_3507_MOESM1_ESM.pdf-11-ENSG00000135404; 41388_2025_3507_MOESM1_ESM.pdf-11-CD63

Genes (38): ANKRD52, ANP32A, BRAF, CDH22, CHD9, CORO2B, DSG2, FAT1, FOXP1, GNA12, GPR137C, HECTD4, HIVEP2, HNRNPR, IER5, IGFBP5, KMT2D, LRP1, MORC4, MRPL49, MVD, NCEH1, NFATC3, NFIA, NHERF1, OXCT1, PAPPA, PEBP1, POU3F1, PTPRU, QSOX1, RANGAP1, SOX8, SP6, TUBB2A, UBE2L3, XRCC6, ZFHX2
Column: 41388_2025_3507_MOESM1_ESM.pdf-12-ENSG00000100519

Genes (39): ANKRD52, ANP32A, BRAF, CDH22, CHD9, CORO2B, DSG2, FAT1, FOXP1, GNA12, GPR137C, HECTD4, HIVEP2, HNRNPR, IER5, IGFBP5, KMT2D, LRP1, MORC4, MRPL49, MVD, NCEH1, NFATC3, NFIA, NHERF1, OXCT1, PAPPA, PEBP1, POU3F1, PTPRU, QSOX1, RANGAP1, SOX8, SP6, TUBB2A, UBE2L3, XK, XRCC6, ZFHX2
Column: 41388_2025_3507_MOESM1_ESM.pdf-12-PSMC6

Genes (38): ADH5, ATG16L2, BCAP31, CD276, CEP20, CXCR4, DBI, DTX1, E2F3, EIF2S3, EXOC5, FZD5, GRIN2C, HRK, JUND, LARGE1, MAST1, MDFI, MLLT1, PFN1, PLEKHA8, PPP1CA, PPP5C, PRDX1, PRDX4, RASSF3, SEC61G, SMG1, SRSF8, TIPRL, TMSB10, TNFRSF12A, UBE2S, VAMP3, YBX1, YPEL3, ZNF195, ZNF85
Column: 41388_2025_3507_MOESM1_ESM.pdf-13-ENSG00000121068

Genes (39): ADH5, ATG16L2, BCAP31, CD276, CEP20, CXCR4, DBI, DTX1, E2F3, EIF2S3, EXOC5, FZD5, GRIN2C, HRK, JUND, LARGE1, MAST1, MDFI, MLLT1, PFN1, PLEKHA8, PPP1CA, PPP5C, PRDX1, PRDX4, RASSF3, SEC61G, SMG1, SRSF8, TIPRL, TMSB10, TNFRSF12A, UBE2S, VAMP3, XK, YBX1, YPEL3, ZNF195, ZNF85
Column: 41388_2025_3507_MOESM1_ESM.pdf-13-TBX2

Genes (39): ABCG1, ADARB2, AKAP13, ASPNAT, ATAD2, BIN1, BNIP3L, BRD4, C5orf34, CARD8, CCNB1IP1, CDC6, CHAC1, DLGAP5, EIF1AX, FNDC3A, FOXO3, GADD45B, GALK1, GDAP1, GPHN, GRIP2, GRTP1, HIP1R, ITGB1BP1, JAK3, LMO7, MARCKS, NADSYN1, PNPLA3, RRAGA, SLC48A1, SMURF2, SREBF1, TIMM13, UBE2C, UBR5, ZFPM1, ZNF491
Column: 41388_2025_3507_MOESM1_ESM.pdf-14-ENSG00000170606; 41388_2025_3507_MOESM1_ESM.pdf-14-HSPA4

Genes (38): ARID3B, ATP5F1B, BANF1, BTBD19, CALM3, CCND2, CCNF, CHMP5, CLTA, CPOX, FAM53C, FAT3, FZR1, GCLM, H2AC16, HMG20B, HSP90AB1, HSPB1, KIF24, LOC122539214, MXD3, NICOL1, NPTX2, OGFOD3, PAFAH1B2, PCK2, PCOLCE, PHIP, PLXNB3, PSMA7, RPL38, S100A10, SCARB1, SLC25A43, UBE2N, ULK2, WHRN, ZNF672
Column: 41388_2025_3507_MOESM1_ESM.pdf-15-ENSG00000177076

Genes (38): ARID3B, ATP5F1B, BANF1, BTBD19, CALM3, CCND2, CCNF, CHMP5, CLTA, CPOX, FAM53C, FAT3, FZR1, GCLM, H2AC16, HMG20B, HSP90AB1, HSPB1, KIF24, MXD3, NICOL1, NPTX2, OGFOD3, PAFAH1B2, PCK2, PCOLCE, PHIP, PLXNB3, PSMA7, RPL38, S100A10, SCARB1, SLC25A43, UBE2N, ULK2, WHRN, XK, ZNF672
Column: 41388_2025_3507_MOESM1_ESM.pdf-15-ACER2

Genes (35): BACE2, BLTP3A, C2orf92, CBFA2T2, CDC42EP4, CHMP1A, DCLRE1C, DGKH, DPYSL4, FZD2, KCNJ2, LIN54, MYO15B, NAP1L1, NTAN1, NUP50, PCDHGB2, PFKFB4, POLR3C, PSMB1, RAB2A, RAD23B, RIC1, SHF, SHISA9, SLC25A45, SPAG4, SRRM2, TIGAR, TOMM20, TSR3, UBAP2, UGP2, UPP1, ZNF483
Column: 41388_2025_3507_MOESM1_ESM.pdf-16-ENSG00000072062

Genes (36): BACE2, BLTP3A, C2orf92, CBFA2T2, CDC42EP4, CHMP1A, DCLRE1C, DGKH, DPYSL4, FZD2, KCNJ2, LIN54, MYO15B, NAP1L1, NTAN1, NUP50, PCDHGB2, PFKFB4, POLR3C, PSMB1, RAB2A, RAD23B, RIC1, SHF, SHISA9, SLC25A45, SPAG4, SRRM2, TIGAR, TOMM20, TSR3, UBAP2, UGP2, UPP1, XK, ZNF483
Column: 41388_2025_3507_MOESM1_ESM.pdf-16-PRKACA

Genes (40): ARFGAP2, BCCIP, BLOC1S2, CCDC85C, CENPA, CEP95, CKS2, COX5B, DLGAP1, DOK4, GPD1L, GRPEL1, GZF1, HMGB1, IKZF2, IQANK1, KPNA2, LCAT, MXRA7, NELFB, NFATC1, NPM1, PLXNC1, POM121C, PPP2R1A, PRRT2, PSMD11, RASL12, RPL22L1, RYBP, SCN8A, SEPTIN6, SEPTIN7, ST13, TCIRG1, TMEM132E, TNPO1, UBIAD1, USP5, YWHAE
Column: 41388_2025_3507_MOESM1_ESM.pdf-17-ENSG00000146729; 41388_2025_3507_MOESM1_ESM.pdf-17-NIPSNAP2

Genes (39): ADSS1, ALYREF, CBLB, CCNT1, CCP110, CENPB, CHAMP1, CNNM3, DARS2, DNMT3B, FBXO31, FILIP1L, FLOT1, FYTTD1, GPRC5B, GPSM2, HNRNPC, INPP5J, IZUMO4, KIFBP, MFHAS1, MRFAP1, MTFR1, NAT1, NECTIN2, NFAT5, NRP1, RBM38, RCC1, SAPCD2, SEC13, SH3BGRL3, SNRPC, SPRY4, TANC1, TRIM56, TSPAN33, USP10, ZNF600
Column: 41388_2025_3507_MOESM1_ESM.pdf-18-ENSG00000198168

Genes (40): ADSS1, ALYREF, CBLB, CCNT1, CCP110, CENPB, CHAMP1, CNNM3, DARS2, DNMT3B, FBXO31, FILIP1L, FLOT1, FYTTD1, GPRC5B, GPSM2, HNRNPC, INPP5J, IZUMO4, KIFBP, MFHAS1, MRFAP1, MTFR1, NAT1, NECTIN2, NFAT5, NRP1, RBM38, RCC1, SAPCD2, SEC13, SH3BGRL3, SNRPC, SPRY4, TANC1, TRIM56, TSPAN33, USP10, XK, ZNF600
Column: 41388_2025_3507_MOESM1_ESM.pdf-18-SVIP

Genes (36): ACTL6A, ATP11A, ATPAF1, AURKA, BTN2A1, CEP78, CLPP, CUL9, GIPC1, HIPK3, LOC102724428, LPP, MCAT, MICALL2, MRPL3, MRPL41, MYL12B, MYL6, NIBAN1, NOC2L, NUCLEOLIN, OBSCN, OGDH, PPA2, PRDX3, RPLP2, RUVBL1, SDK1, SKA2, SLC25A23, SLC25A25, SMG9, SORBS1, TREX2, ZFP36, ZNF594
Column: 41388_2025_3507_MOESM1_ESM.pdf-19-ENSG00000162522

Genes (36): ACTL6A, ATP11A, ATPAF1, AURKA, BTN2A1, CEP78, CLPP, CUL9, GIPC1, HIPK3, LPP, MCAT, MICALL2, MRPL3, MRPL41, MYL12B, MYL6, NIBAN1, NOC2L, NUCLEOLIN, OBSCN, OGDH, PPA2, PRDX3, RPLP2, RUVBL1, SDK1, SKA2, SLC25A23, SLC25A25, SMG9, SORBS1, TREX2, XK, ZFP36, ZNF594
Column: 41388_2025_3507_MOESM1_ESM.pdf-19-NHSL3

Paper: PMC12436161
